Gene lists read by software from the paper's tables and supplementary files (Rummagene). Names were converted to human gene symbols, whatever the organism studied; row order is not kept.

Genes (44): APOL1 ATG12 ATG16L2 ATG9B BAG1 BAX BID BIRC5 BNIP3 CASP1 CASP4 CCR2 CDKN2A CX3CL1 CXCR4 DIRAS3 EGFR EIF4EBP1 ERBB2 ERO1A FAS GABARAPL1 GAPDH GRID1 HIF1A HSPB8 IFNG IL24 MTOR MYC NKX2-3 NLRC4 NRG3 P4HB PRKCQ RAB24 RACK1 RGS19 SERPINA1 SPHK1 TP63 TP73 VEGFA VMP1
Column: 8841859.f2.docx-0-Gene
Caption: Supplementary Table S2 LogFC expression levels of different autophagy related genes in ccRCC  Click here for additional data file

Genes (5): BID CX3CL1 EIF4EBP1 SPHK1 VMP1
Column: 8841859.f5.docx-0-id; 8841859.f4.docx-0-id
Caption: Supplementary Table S5 The correlation between gene signature and clinical traits  Click here for additional data file

Genes (11): BAG1 BID BIRC5 BNIP3 CASP4 CDKN2A CX3CL1 EIF4EBP1 ERBB2 SPHK1 VMP1
Column: 8841859.f3.docx-0-ID
Caption: Supplementary Table S3 Univariate Cox regression analysis of DEARGs  Click here for additional data file

Paper: PMC7676277
